Paper: PMC2805468
Gene lists read by software from the paper's tables and supplementary files (Rummagene). Names were converted to human gene symbols, whatever the organism studied; row order is not kept.

Column: v1.xml-Table_2-Locus
Genes (30): APC GPSM2 TEX14 DOCK7 TACC3 RIPK1 ROCK1 RYK SUMO3 PRC1 YPEL2 NIN RAD21 CABLES2 CDC37 TUBG1 RRM2 AXIN2 SNW1 NEK7 FYN MAP2K1 CDC16 PRKCA MCPH1 PLK2 TOPBP1 EIF3A TLK2 SART1

Column: v1.xml-Table_3-Gene
Genes (14): TOPBP1 PRKCA MAP2K1 RAD21 PLK2 RIPK1 APC NIN TEX14 MCPH1 YPEL2 FYN SNW1 PRC1

Column: v1.xml-Table_4-Gene
Genes (7): EIF3A TUBG1 AXIN2 TLK2 APC GPSM2 TEX14
